Paper: PMC2836122
Source: Rummagene, which extracts columns of genes from supplementary tables. Genes are given as human symbols even where the study used another organism, and not in the table's order.

Column: v1.xml-Table_3-Molecule
Genes (10): IL27 IL2 LIF CNTF IL10 OSM IL4 IL6 IL17A IL1B
